Gene lists read by software from the paper's tables and supplementary files (Rummagene). Names were converted to human gene symbols, whatever the organism studied; row order is not kept.

Genes (19): NEMF ERGIC2 GCC2 COPS2 ROCK1 LYSMD3 POLK DNM1L JMJD1C KTN1 NKTR RAD50 PHF20L1 PRPF40A AKAP9 ARID4A ZNF100 ROCK2 ZNF146
Column: fncel-08-00465.nxml--Gene_symbol
Caption: the control cases, only 20 genes were overlapping. These genes are displayed in Table **11**  Genes commonly altered in depressed and SSRI groups compared with controls. (− = reduction in expression levels)JMJD1CDNM1LERGIC2KTN1ARID4ASDCCAG1COPS2ROCK1ZNF146ZNF100GCC2ROCK2PRPF40ANKTR−POLKRAD50LYSMD3AKAP9PHF20L1

Paper: PMC4292720
